Source: Rummagene, which extracts columns of genes from supplementary tables. Genes are given as human symbols even where the study used another organism, and not in the table's order.

Genes (917): AARS1 ABAT ABCA1 ABCA12 ABCB1 ABCB6 ABCC2 ABCC8 ABHD4 ACACB ACAT2 ACBD7 ACCS ACKR4 ACKR5 ACOXL ACSL1 ACSL6 ACSS2 ACTN3 ADA ADAM8 ADAMTS13 ADAMTS14 ADAP2 ADARB1 ADAT2 ADGRE5 ADH1A ADH1C ADIPOR2 ADM ADORA2B ADRA2C ADSS1 ADTRP AFAP1 AFP AGR2 AHNAK AHNAK2 AHR AK8 AKAP12 AKR1C1 AKR1C4 ALDH3A1 ALDH3B2 ALDH4A1 ALDH6A1 ALDOA ALDOC ALPK1 AMDHD2 AMIGO2 AMMECR1 AMT ANGPTL4 ANKRD35 ANKRD37 ANKRD50 ANLN ANXA10 ANXA2 ANXA9 APBB3 APLN APOBEC3F APOD APOL4 AQP1 AQP12A ARHGAP44 ARHGEF15 ARHGEF4 ARID3A ARID4A ARL14 ARLN ARRDC3 ASB15 ASGR1 ASNS ASPG ASPN ASPNAT ATG16L1 ATG16L2 ATOSB ATP6V0A4 B9D1 BACE1 BBLN BBOX1 BCL10 BCL2L15 BCR BEND7 BFSP1 BHLHE40 BHLHE41 BICC1 BLNK BMP2 BNC2 BNIP5 BRD3OS BTBD16 BTC BTN2A1 BZW1 C11orf86 C12orf75 C1QTNF1 C1R C1orf116 C1orf54 C3orf18 C3orf52 C5 C6orf141 C7 CA13 CA2 CA9 CABP1 CALB1 CAPN14 CAPN9 CAPS2 CARD14 CARD16 CAVIN3 CBR3 CBS CCDC102A CCDC149 CCDC170 CCDC177 CCDC183 CCDC197 CCDC66 CCDC9 CCDC9B CCK CCL27 CCL28 CCN2 CCND2 CCR7 CD86 CDA CDC42EP2 CDCA7L CDH18 CDH24 CDH26 CDHR5 CDK5RAP3 CDKN1A CDKN2C CEACAM6 CEACAM7 CELA3A CEMIP CEP41 CFAP70 CFAP92 CFB CHRD CHRNA6 CHST11 CIDEB CIMAP1B CLDN2 CLEC18B CLEC19A CLIC5 CNDP1 CNKSR3 CNN2 COL14A1 COL16A1 COL17A1 COL9A2 CORO1C COXFA4L2 CPA3 CPAMD8 CPEB2 CPNE7 CPXM2 CREB3L3 CRHR1 CRMP1 CRYBG3 CSAG1 CSRNP1 CSRNP2 CTSL CTSV CTSZ CXCL1 CXCL2 CXCL3 CXCR3 CYP26A1 CYP2S1 CYP4F11 CYP4X1 CYP51A1 CYS1 DACT3 DAPL1 DBI DBN1 DCAKD DCD DDIT4 DEFB128 DENND2B DEPDC7 DEPP1 DHCR24 DHCR7 DHDH DHRS3 DHRS9 DIO3 DKK4 DLK2 DNAAF4 DND1 DOK1 DPP6 DPY19L1 DPYSL3 DRD5 DSC2 DSCAM DUSP5 DUSP6 DYNLT2B EBF4 EDN3 EFNA1 EFNB2 EGLN3 EGR1 EGR4 EHD2 EMB EML5 EMP1 ENGASE ENO2 ENTREP2 EPB41L2 EPHB3 EPHX1 EPN3 EPS8L1 ERLN ERMARD ERO1A ERP27 ERP44 ERRFI1 ETHE1 ETV4 ETV7 EZR F7 FABP1 FADS1 FAM107B FAM124A FAM13A FAM228B FAM229B FAM43A FASN FAT1 FAT2 FBXO27 FDFT1 FGD3 FGD5 FGF11 FGFBP1 FHL2 FILIP1L FKBP5 FLG FLNB FNBP1 FOS FOSL1 FOXC1 FOXD1 FOXL1 FOXRED2 FRMD4A FSTL3 FXYD3 FZD2 G2E3 GABRA2 GAD1 GADD45G GAGE7 GAL3ST1 GALNT18 GARIN1B GAS2L3 GATA4 GATM GBE1 GCLC GCNT3 GDPD2 GJA4 GJB3 GJB4 GJB7 GJC2 GLIS1 GNAL GNG13 GOLGA6L1 GOLGA6L6 GPA33 GPI GPR15LG GPR179 GPR20 GPR26 GPRC5A GPRIN2 GPT2 GPX2 GRINA GRM4 GRM8 GSTA2 GSTA4 GSTA5 GSTT4 GUCA2A GUCY2F HDAC5 HELZ2 HGD HILPDA HIP1 HMCN2 HMGCR HMGCS1 HOXB8 HOXC11 HPGD HSD17B2 HSD17B7 HTR1D HTR4 HTR6 ID1 IDI1 IER3 IFI6 IFIT1B IFIT2 IFIT3 IFNGR2 IFT140 IGFBP3 IGLON5 IGSF9B IKZF1 IL18RAP IL1B IL1R2 IL2RG IL33 IL40 IL4I1 IL7 ILDR1 INCENP INMT INPP1 INSIG1 INSIG2 IRS1 IRS2 IRX2 ISLR2 ITGA2 ITGB4 ITGBL1 ITLN1 ITPR2 IYD JAG1 JAKMIP2 JAKMIP3 JAML JMJD1C JMJD6 KBTBD8 KCMF1 KCNC1 KCNG1 KCNG3 KCNJ8 KCNMA1 KCNMB4 KCNS3 KCNV1 KCTD11 KCTD16 KDM3A KDM7A KIAA0319 KIF14 KIF20A KLF4 KLHL24 KLK10 KLK12 KLKB1 KNG1 KPNA7 KRT19 KRT20 KRT32 KRT71 KRT78 KRT79 KRT8 KRTAP10-5 KRTAP10-9 KRTAP12-2 KRTAP20-1 KRTAP4-8 KRTAP5-5 KRTAP5-7 LAMA3 LAMA4 LAMB3 LAMP3 LANCL3 LAT LCK LCN15 LCN2 LCOR LDHA LDLR LEPROTL1 LGALS12 LGALS3 LGALS4 LHX1 LHX2 LILRB3 LIMS2 LINGO2 LIPC LIPG LMO7 LOC647264 LONRF1 LPA LRG1 LRIT2 LRP2 LRRC2 LRRC27 LRRC66 LRRC9 LSS LY6D LY6E LY9 MAB21L4 MACROD1 MAFF MAGEB6 MAGEC1 MALL MALT1 MAP1S MAP2K6 MAP3K21 MAP3K5 MAPT MB MCF2L ME3 MEGF6 MEP1A MERTK METTL27 MFSD2A MICB MIER3 MITF MMP1 MMP10 MMP9 MOGAT2 MORN4 MPZL2 MRC2 MRNIP MRPL57 MS4A10 MSMO1 MT1B MT1E MT1F MT1G MT1H MT1X MT2A MTARC2 MTMR11 MTTP MUC17 MUC19 MUC5AC MVD MVK MX1 MX2 MXD1 MXI1 MYC MYEOV MYH13 MYO1B MYOD1 MYOZ3 MYRFL NAB1 NAB2 NALF1 NANOS3 NAT8 NAV2 NCF4 NCOA7 NDNF NDRG1 NEDD9 NEFH NEURL3 NHLH2 NINL NLRC5 NME3 NNMT NOS2 NPC1L1 NPL NPM3 NPTX1 NR1H4 NRBP2 NRIP2 NRXN2 NTSR1 NUB1 NUGGC NXPE2 NXPH4 OR1J1 OR2T27 OR51V1 OTULIN P2RX1 P2RY2 P4HA1 P4HA2 PACSIN1 PAG1 PAQR6 PARP9 PATE2 PCDHB9 PCK1 PCNX2 PCOLCE2 PCSK5 PCSK9 PCYOX1L PDE10A PDE2A PDILT PDK1 PDK4 PDZK1IP1 PF4 PFKFB3 PFKFB4 PGAM1 PGGHG PGK1 PHF21B PHLDA2 PIGZ PIK3AP1 PIK3R5 PIM1 PIR PKM PLA2G3 PLAAT4 PLAAT5 PLAC1 PLCH2 PLD1 PLEC PLEK2 PLEKHB1 PLEKHG2 PLEKHS1 PLK2 PLOD2 PMEPA1 PNCK PNPLA7 POFUT4 PON3 PPARD PPARG PPARGC1A PPP1R18 PPP1R3G PPP1R9B PPP6R1 PRAMEF12 PRKAG2 PRNP PROM1 PROM2 PRR20B PRRT2 PRSS12 PRY2 PSAT1 PSCA PSMB9 PTGER4 PTH1R PTP4A1 PTP4A3 PTPN13 PTPRC PTPRR PTPRS QSOX1 RAB26 RAB36 RABGAP1L RAMP1 RAP1GAP RAP2A RAP2B RARRES1 RASAL1 RASD1 RASSF6 RBM43 RDH11 REG1A REP15 RETREG1 RFX5 RGCC RHOF RHPN1 RIT1 RMND5A RNF103 RNF144A RNF150 RNF152 RNF183 RNF207 RNF213 RPA4 RREB1 RSPH1 RTN2 RTN4R RTP4 RUBCNL RUNX3 RXFP4 S100A14 S100A2 SAA1 SAA2 SAPCD1 SCD SCG5 SCIN SCN5A SEC14L2 SEC31B SECTM1 SERINC5 SERPINB1 SERPINB8 SERPINE2 SERPINE3 SERTAD1 SETBP1 SFN SGK3 SGMS2 SGO2 SGPP1 SGSM2 SH2B3 SH2D3A SH3BGRL3 SH3TC2 SHC2 SIX1 SKIL SLC11A2 SLC12A5 SLC16A3 SLC20A1 SLC22A4 SLC24A3 SLC26A5 SLC29A4 SLC2A1 SLC2A6 SLC30A10 SLC30A2 SLC30A4 SLC35D3 SLC35E4 SLC35G5 SLC39A10 SLC39A4 SLC43A1 SLC45A3 SLC4A8 SLC51A SLC51B SLC6A20 SLC6A4 SLC6A8 SLC6A9 SLC7A10 SLC7A5 SLC7A8 SLC9A4 SLITRK4 SMAD3 SMIM13 SNX25 SNX31 SNX9 SOAT1 SOCS1 SORBS1 SORL1 SOST SPACA3 SPATA31A1 SPDYE2 SPEN SPINK1 SPMIP6 SPRED1 SPRED2 SPRY1 SPRY2 SPRY4 SPTLC3 SQLE SREBF1 SRL SRSF1 SSC5D SST SSUH2 ST8SIA1 ST8SIA6 STAB1 STAMBPL1 STARD4 STMN2 STXBP1 SULT6B1 SYT1 SYT2 SYT7 SYTL1 TAC3 TAF1L TAS2R30 TBX3 TCAF2 TCAP TCF15 TCF23 TCN1 TCTN1 TDP2 TENT5A TESC TET1 TFF1 TFF2 TFF3 TGFBR2 THBS3 THRA TIAM1 TLCD5 TM4SF20 TMED7-TICAM2 TMEM132A TMEM135 TMEM200C TMEM201 TMEM213 TMEM229A TMEM233 TMEM45A TMEM65 TMEM71 TMEM74B TMEM91 TMEM92 TNF TNFRSF10D TNFRSF11B TNFRSF12A TNFRSF19 TNFRSF6B TNFSF12 TNRC6C TNS1 TNS4 TOP1 TPBG TPH2 TPPP3 TRAPPC3L TRIM15 TRIM45 TRIM49 TRIM49D2 TRPC6 TRPV6 TSBP1 TSPAN16 TSPAN33 TSPAN7 TTC7B TTLL1 TUBB6 UBE2L6 UCN UCP2 ULBP1 ULK2 UNC93A UPK3A USP53 VAV3 VAX2 VCL VEGFA VMAC VPREB3 VPS18 VRTN VWA5B1 VWCE WDFY4 WDR19 WNK4 XAF1 YY2 ZBP1 ZBTB1 ZC3H10 ZC3H12A ZCWPW1 ZDHHC11 ZG16B ZNF157 ZNF234 ZNF362 ZNF395 ZNF445 ZNF502 ZNF521 ZNF526 ZNF556 ZNF572 ZNF575 ZNF577 ZNF654 ZNF667 ZNF763 ZNF800
Column: MOL2-17-2396-s002.xlsx-BoC2_CTR-5dCT_p_0_05-Symbol

Genes (388): ABCB9 ACE2 ACOX2 ACSL6 ACVRL1 ADAMTS8 ADGRA2 ADH1A ADH1C ADRB1 AGT AHNAK AKNAD1 ALDH1A1 ANKRD30BL ANKRD37 ANO5 AOPEP APCDD1 APOL6 APOLD1 ARG1 ARG2 ARL4C ASIC1 ASPNAT ATG9B ATP10B AZGP1 B3GALT2 BAMBI BFSP1 BHLHE40 BIRC3 BMF BMP2 BMPER BNC2 C1R C1S C2CD4A C2CD4B C3 C4B C8orf58 CA9 CACNA2D2 CADM3 CALB2 CAPN6 CARD16 CASP1 CCDC117 CCDC80 CCL2 CCL20 CD109 CD163L1 CD3E CDH11 CDH2 CEMIP CFAP251 CFB CFI CFP CGNL1 CHRNA4 CIMIP2C CITED4 CLC CLDN18 CLSTN3 CMA1 COL14A1 COL16A1 COL1A1 COL1A2 COL3A1 COL5A1 COXFA4L3 CPA3 CPEB1 CPXM1 CSRNP1 CTHRC1 CTSS CXCL1 CXCL12 CXCL2 CXCL3 CXCL8 CYB5R2 CYP4X1 DACT1 DCN DDIT3 DDIT4 DDR2 DEFA5 DEFA6 DLL1 DMBT1 DMRT2 DNAJA1 DOK4 DOK7 DPYSL3 DRD2 DUOX2 DUOXA2 DUSP1 DUSP4 DUSP5 DUSP6 EEPD1 EFCAB12 EGFL7 EGR1 EGR2 EIF5 EMX2 EPHA2 EPHB3 ETNK1 EVA1A EXT1 F7 FAIM2 FBLN7 FCGR2A FCGR2C FGF9 FILIP1L FKBP7 FN1 FOS FOSL1 FSCN1 FUT1 FZD1 FZD2 G0S2 GADD45G GALNT16 GJA1 GJC2 GLI3 GLIS2 GNAZ GOLT1A GPM6B GPR15LG GPR32 GPX8 GREB1 GUCA2A H1-3 HACD1 HCN1 HES5 HGD HILPDA HOXC6 HOXC8 HOXC9 HSPA1A HTRA1 HTRA3 IDUA IER3 IFIT2 IFITM1 IFITM3 IGFALS IGFBP6 IL13RA1 IL1A IL3RA IL4I1 IL7 INSIG1 IQCE IRF1 IRX1 IRX2 ISM1 JMJD7 KCNH2 KCNJ2 KCNMA1 KIAA0040 KIT KLF2 KLF7 KLHL30 KLK6 KLK7 KRT18 KRT19 KRT6A KRT6B KRT6C KRT8 KRT83 KRTAP19-8 LAT2 LBP LCN2 LDHB LDLR LMF1 LOX LUZP2 LY6G6C LYPD1 LYPD8 MAL MAP3K8 MAT2A MEDAG MEIS1 MEX3B MFAP2 MFAP3L MFAP5 MGAT5 MIA MMP23B MOGAT1 MSI2 MSMP MT1A MT1H MX2 MXRA5 MYCN MYH13 MYH2 NAA80 NAPEPLD NCAM1 NDE1 NDRG4 NECTIN3 NFAM1 NFKBIA NFKBIZ NIBAN1 NID1 NKD1 NKX6-3 NOL4 NOL6 NOS2 NOVA1 NPL NRN1 NRP1 NXPE1 NXPH4 OGDHL OLFML3 OPCML P4HA3 PARP9 PCNX1 PCP4 PDGFC PDGFRA PEBP4 PENK PER1 PGGHG PGM2L1 PHGDH PHYHD1 PID1 PLCD3 PLEK2 PLXNA1 PPP1R15A PPP1R1C PPP2R2C PRAG1 PRODH PSORS1C1 PTGER3 PTPN22 PTPRN PXDN PYGB RARG RARRES1 RASD1 RASD2 RASGEF1B RASIP1 RBCK1 RBMS1 RBP1 REG1A REG1B REG4 RGL1 RGMA RILPL2 RIT1 RLBP1 RNASE6 RNF207 RSRP1 RTEL1 RYR2 S100A14 S100A16 S100A2 S100A4 S1PR4 SAA1 SAA2 SAA4 SCG5 SCHIP1 SEC16B SELENBP1 SERPINA3 SERPINF1 SFRP2 SLC14A1 SLC16A2 SLC26A2 SLC4A8 SLC7A11 SLCO4A1 SLIT2 SLIT3 SLITRK6 SMIM3 SMOC1 SNCB SOCS1 SOX8 SPINK1 SPINK5 SPTBN5 STAC2 STMN2 STYXL2 SULF1 SVEP1 TAFA4 TBX15 TCF15 TFF1 TFF2 TGM2 THBS2 THBS3 THBS4 TIAM1 TIMP3 TM4SF20 TMCO4 TMEM37 TNF TNFAIP2 TNFRSF6B TNS4 TRIB3 TSPO2 TUSC3 TWIST1 UBD UFL1 UGT2B11 UGT2B15 ULBP1 VASN VAT1 VAX2 VCAN VNN1 WDFY4 WFDC2 WNT4 ZIC4 ZNF521
Column: MOL2-17-2396-s002.xlsx-BoC56_CTR-5dCT_p_0_05-Symbol

Paper: PMC10620118 (part 2 of 2)
